Paper: PMC13533866
Source: Rummagene, which extracts columns of genes from supplementary tables. Genes are given as human symbols even where the study used another organism, and not in the table's order.

Column: v1.xml-TABLE_2-Gene
Genes (6): KRAS, LZTR1, PTPN11, RAF1, RIT1, SOS1
